Paper: PMC8502361
Source: Rummagene, which extracts columns of genes from supplementary tables. Genes are given as human symbols even where the study used another organism, and not in the table's order.

Column: 12920_2021_Article_1091.nxml--Gene
Caption: The NIPD results exhibited that **3**  The NIPD resultsHBBHBAMMACHCPAHPKHD1GJB2
Genes (6): GJB2, HBB, MMACHC, PAH, PKHD1, SCN2A
